Paper: PMC9628476
Source: Rummagene, which extracts columns of genes from supplementary tables. Genes are given as human symbols even where the study used another organism, and not in the table's order.

Column: 521_2022_Article_7916.nxml--Functions
Caption: Table **3**  The mean and standard deviation terms for 30 runs with Dim \documentclass[12pt]{minimal} \usepackage{amsmath} \usepackage{wasysym} \usepackage{amsfonts} \usepackage{amssymb} \usepackage{amsbsy} \usepackage{mathrsfs} \usepackage{upgreek} \setlength{\oddsidemargin}{-69pt} \begin{document}$$=10$$\end{document}=10MeanF1F2F3F4F5F6F7F8F9F10Friedman mean rankRank
Genes (8): ATP5PF, F10, F2, F3, F5, F7, F8, F9
